Source: Rummagene, which extracts columns of genes from supplementary tables. Genes are given as human symbols even where the study used another organism, and not in the table's order.

Genes (13): GALNT2 ABCB1 LIPC LRP5 ESR1 REST PLA2G4A STARD3NL ABCC4 CDH16 FTO MSRA EDNRB
Column: pone.0076984.s004.xlsx-Sheet1-Unnamed_2; pone.0076984.nxml--Regional_Validation_Signal
Caption: of -36.4 mg/dL was identified and the individual was removed in a sensitivity analysis (**Table S2**)  Top gene regions associated with atenolol induced changes in HDL-C. Data reflect top regions after a sensitivity analysis removing one White participant with an extreme HDL-C response. *P-value from sensitivity analysis after removing 1 White participant with an extreme HDL-C response. MA: Minor Allele; MAF: Minor Allele Frequency.(XLSX)  Click here for additional data file

Genes (14): CDH16 MSRA ABCC4 LRP5 ABCB1 REST STARD3NL EDNRB ABCA1 FTO LIPC PLA2G4A ESR1 GALNT2
Column: pone.0076984.s003.doc-0-Locus
Caption: allele frequencies, genotype counts, and Hardy-Weinberg equilibrium P-values for these SNPs are shown in **Table S1**  Allele frequencies, genotype counts, and Hardy-Weinberg Equilibrium P-values for the top signals and regional validation signals. (DOC)  Click here for additional data file

Paper: PMC3792156
